Gene lists read by software from the paper's tables and supplementary files (Rummagene). Names were converted to human gene symbols, whatever the organism studied; row order is not kept.

Genes (1041): AAAS, AATF, ABCB1, ABL1, ABRAXAS1, ABRAXAS2, ACTR10, ACTR1A, ACTR1B, ACVR1, ACVR1B, ADAM17, ADAMTS1, AFAP1L2, AIF1, AJUBA, AKAP8, AKAP8L, AKAP9, AKT1, ALMS1, ANAPC1, ANAPC10, ANAPC11, ANAPC15, ANAPC16, ANAPC2, ANAPC4, ANAPC5, ANAPC7, ANGEL2, ANK3, ANKLE2, ANKRD17, ANKRD53, ANLN, ANXA1, APAF1, APC, APEX1, APP, APPL1, APPL2, ARF1, ARHGEF10, ARHGEF2, ARID3A, ARL3, ARPP19, ASAH2, ASCL1, ASNS, ATAD5, ATF2, ATM, ATRX, AURKA, AURKAIP1, AURKB, AURKC, AZI2, BACH1, BANF1, BAX, BBS4, BCAT1, BCCIP, BCL2, BCL2L1, BCL6, BECN1, BID, BIN3, BIRC5, BLM, BMP4, BMP7, BOD1, BORA, BRCA1, BRCA2, BRD4, BRD7, BRINP1, BRINP2, BRINP3, BRSK1, BRSK2, BTC, BTG1, BTG2, BTG3, BTG4, BTN2A2, BTRC, BUB1, BUB1B, BUB3, CACUL1, CALM3, CAMK2A, CARM1, CASP2, CAV2, CCDC8, CCL2, CCNA1, CCNA2, CCNB1, CCNB2, CCNB3, CCND1, CCND2, CCND3, CCNE1, CCNE2, CCNF, CCNG1, CCNG2, CCNH, CCNI, CCNI2, CCNJ, CCNJL, CCNO, CCNP, CCNY, CCP110, CCSAP, CD28, CDC14A, CDC14B, CDC14C, CDC16, CDC20, CDC23, CDC25A, CDC25B, CDC25C, CDC26, CDC27, CDC34, CDC42, CDC45, CDC5L, CDC6, CDC7, CDC73, CDCA5, CDCA8, CDH13, CDK1, CDK10, CDK11A, CDK11B, CDK13, CDK14, CDK2, CDK2AP2, CDK3, CDK4, CDK5RAP2, CDK5RAP3, CDK6, CDK7, CDKN1A, CDKN1B, CDKN1C, CDKN2A, CDKN2B, CDKN2C, CDKN2D, CDKN3, CDT1, CENPA, CENPC, CENPE, CENPF, CENPH, CENPK, CENPT, CENPW, CEP126, CEP131, CEP135, CEP152, CEP164, CEP192, CEP250, CEP290, CEP41, CEP43, CEP55, CEP57, CEP63, CEP70, CEP72, CEP76, CEP78, CEP85, CEP97, CETN1, CETN2, CFL1, CHAMP1, CHEK1, CHEK2, CHFR, CHMP1A, CHMP1B, CHMP2A, CHMP2B, CHMP3, CHMP4A, CHMP4B, CHMP4C, CHMP5, CHMP6, CHMP7, CHTF8, CIB1, CIT, CKAP2, CKAP5, CKS1B, CKS2, CLASP1, CLASP2, CLIP1, CLSPN, CLTC, CLTCL1, CNEP1R1, CNOT1, CNOT10, CNOT11, CNOT12, CNOT2, CNOT3, CNOT4, CNOT6, CNOT6L, CNOT7, CNOT8, CNOT9, CNTRL, CNTROB, CPAP, CRADD, CRLF3, CSNK1D, CSNK1E, CTC1, CTDNEP1, CTDP1, CTDSP1, CTDSP2, CTDSPL, CTNNB1, CUL1, CUL2, CUL3, CUL4A, CUL4B, CUL5, CUL7, CUL9, CYLD, CYP1A1, DACT1, DAPK3, DBF4, DBF4B, DCDC1, DCLRE1B, DCTN1, DCTN2, DCTN3, DCUN1D3, DDB1, DDIAS, DDX3X, DGKZ, DHFR, DIS3L2, DLG1, DLGAP5, DMRT1, DNA2, DNM2, DNMT3A, DONSON, DRD3, DRG1, DSCC1, DSN1, DTL, DUSP1, DUSP3, DYNC1H1, DYNC1I2, DYNC1LI1, DYNLL1, DYNLT1, DYNLT3, E2F1, E2F3, E2F4, E2F6, E2F7, E2F8, E4F1, ECD, ECT2, EDN1, EDN3, EFHC1, EGF, EGFR, EIF4E, EIF4EBP1, EIF4G1, EMD, EME1, EME2, EML1, EML4, ENSA, EP300, EPGN, EPS8, ERCC2, ERCC3, EREG, ERF, ESPL1, ESRRB, EZH2, FAM107A, FANCD2, FAP, FBXL12, FBXL15, FBXL18, FBXL22, FBXL3, FBXL7, FBXL8, FBXO31, FBXO43, FBXO5, FBXO7, FBXW11, FBXW5, FGF10, FGF8, FGFR1, FHL1, FLNA, FOXA1, FOXC1, FOXG1, FOXM1, FOXN3, FOXO4, FSD1, FZD3, FZR1, GADD45A, GADD45GIP1, GAS1, GBF1, GEM, GEN1, GFI1, GFI1B, GIGYF2, GINS1, GJA1, GJC2, GML, GMNN, GNAI1, GOLGA2, GPNMB, GPR132, GPSM2, GSPT1, GTSE1, HASPIN, HAUS1, HAUS2, HAUS3, HAUS4, HAUS5, HAUS6, HAUS7, HAUS8, HECA, HECW2, HES1, HGF, HINFP, HIRA, HMGA2, HMMR, HNRNPU, HRAS, HSF1, HSP90AA1, HSPA1A, HSPA1B, HSPA2, HTT, HUS1, HUS1B, HYAL1, ID2, ID4, IGF1, IGF2, IK, IL10, IL1A, IL1B, INCENP, INHBA, INO80, INS, INSR, INTS13, INTS3, IQGAP1, IQGAP3, ITGB1, JADE1, JTB, KANK2, KAT14, KATNB1, KCNA5, KCNH5, KDM8, KHDRBS1, KIF11, KIF14, KIF15, KIF18A, KIF18B, KIF20A, KIF20B, KIF22, KIF23, KIF25, KIF2A, KIF2C, KIF3B, KIF4A, KIF4B, KIFC1, KLF11, KLF4, KLHDC8B, KLHL18, KLHL22, KMT2E, KNSTRN, KNTC1, KPNB1, L3MBTL1, LATS1, LATS2, LCMT1, LGMN, LIG1, LMNA, LPIN1, LRP5, LSM10, LSM11, LZTS1, LZTS2, MACROH2A1, MAD1L1, MAD2L1, MAD2L1BP, MAD2L2, MAEA, MAGI2, MAP10, MAP2K1, MAP2K2, MAP2K3, MAP2K4, MAP2K5, MAP2K6, MAP2K7, MAP3K1, MAP3K14, MAP3K19, MAP3K2, MAP3K20, MAP3K3, MAP3K4, MAP3K8, MAP4, MAP4K1, MAP4K2, MAP4K3, MAP4K4, MAP4K5, MAP9, MAPRE1, MASTL, MAU2, MAX, MCIDAS, MCM10, MCM2, MCM3, MCM4, MCM5, MCM6, MCM7, MCM8, MCPH1, MDC1, MDM2, MDM4, MECP2, MEIOC, MEIS2, MELK, MEN1, MEPCE, MIIP, MINK1, MIS12, MISP, MITD1, MKI67, MNAT1, MRE11, MRNIP, MSH2, MSTO1, MTA3, MTBP, MUC1, MUS81, MYB, MYBL1, MYBL2, MYC, MYH10, MYO16, MZT1, NAA10, NAA50, NABP1, NABP2, NACC2, NAE1, NASP, NBN, NCAPD2, NCAPD3, NCAPG, NCAPH, NCAPH2, NDC80, NDE1, NDEL1, NEDD1, NEK1, NEK11, NEK2, NEK3, NEK4, NEK6, NEK7, NEK9, NES, NEUROG1, NFE2L1, NHERF1, NINL, NIPBL, NKX3-1, NLE1, NME6, NOLC1, NOP53, NPAT, NPM2, NRK, NSFL1C, NSL1, NSMCE2, NUDT15, NUF2, NUMA1, NUP214, NUP62, NUP88, NUSAP1, OBSL1, ODF2, OFD1, OPTN, ORC1, ORC2, ORC3, ORC4, ORC5, ORC6, OVOL1, OXSR1, PAFAH1B1, PAK1, PAK2, PAK3, PAK4, PAK5, PAK6, PARP3, PAX6, PBK, PBRM1, PBX1, PCBP4, PCID2, PCM1, PCNA, PCNT, PDCD6IP, PDGFB, PDGFRB, PDS5A, PDS5B, PDXP, PHB2, PHF13, PHF23, PHF8, PHIP, PHLDA1, PHOX2B, PIAS1, PIBF1, PIDD1, PIM2, PIM3, PIN1, PINX1, PKD1, PKD2, PKIA, PKMYT1, PKN2, PLAGL1, PLCB1, PLK1, PLK2, PLK3, PLK4, PLK5, PLRG1, PML, PNPT1, POC1A, POGZ, POLA1, POLA2, POLDIP2, POLE, POLE2, POLE3, POLE4, PPAT, PPM1D, PPME1, PPP1CB, PPP1R10, PPP1R12A, PPP1R12B, PPP1R9B, PPP2CA, PPP2R1A, PPP2R2A, PPP2R2D, PPP2R5C, PPP3CA, PPP5C, PPP6C, PRC1, PRCC, PRDM5, PRIM1, PRIM2, PRKACA, PRKAR2B, PRKCA, PRKCB, PRKDC, PRMT1, PRMT2, PRMT5, PSMA1, PSMA2, PSMA3, PSMA4, PSMA5, PSMA6, PSMA7, PSMA8, PSMB1, PSMB10, PSMB11, PSMB2, PSMB3, PSMB4, PSMB5, PSMB6, PSMB7, PSMB8, PSMB9, PSMC1, PSMC2, PSMC3, PSMC4, PSMC5, PSMC6, PSMD1, PSMD10, PSMD11, PSMD12, PSMD13, PSMD14, PSMD2, PSMD3, PSMD4, PSMD5, PSMD6, PSMD7, PSMD8, PSMD9, PSME1, PSME2, PSME3, PSME4, PSMF1, PSMG2, PSRC1, PTCH1, PTEN, PTPA, PTPN11, PTPN3, PTPN6, PTTG1, PTTG2, RAB11A, RAB35, RAB6C, RACGAP1, RAD17, RAD21, RAD51, RAD51B, RAD51C, RAD9A, RAD9B, RAE1, RAN, RANBP1, RASA1, RB1, RBBP8, RBL1, RBL2, RBM38, RBX1, RCC1, RCC2, RDX, RECQL5, REEP3, REEP4, RFPL1, RFWD3, RGCC, RGS14, RHOA, RHOB, RHOC, RHOU, RINT1, RIOK2, RIPK1, RIPOR2, RNASEH2B, RNF2, ROCK1, ROCK2, RPA1, RPA2, RPA3, RPA4, RPL26, RPRM, RPS27L, RPS6KB1, RPTOR, RRM1, RRM2, RRS1, RTEL1, RTF2, RTKN, SAPCD2, SBDS, SBK2, SCRIB, SDCBP, SDCCAG8, SEH1L, SEM1, SENP2, SEPTIN6, SETD2, SETDB2, SETMAR, SFI1, SFN, SGO1, SH2B1, SIK1, SIN3A, SIRT2, SIRT7, SKA1, SKA2, SKA3, SKP1, SKP2, SLF1, SLF2, SLFN11, SLK, SMAD3, SMARCD3, SMC1A, SMC2, SMC3, SMC4, SMC5, SMOC2, SMPD3, SNX18, SNX33, SNX9, SON, SOX4, SPAG5, SPAST, SPC25, SPDL1, SPDYA, SPHK1, SPICE1, SPRY1, SPRY2, SPTBN1, SRA1, SRSF2, SSNA1, STAG1, STAG2, STAMBP, STAT5B, STIL, STK10, STK24, STK25, STK26, STK3, STK33, STK39, STK4, STMN1, STOX1, STRADA, STRADB, SUGT1, SUN2, SYF2, TACC1, TACC2, TACC3, TADA3, TAF10, TAF2, TAL1, TAOK1, TAOK2, TAOK3, TBCD, TBCE, TCF3, TENT4A, TERT, TEX14, TFAP4, TFDP1, TFDP2, TFDP3, TGFA, TGFB1, THAP1, TICRR, TIMP2, TIPIN, TM4SF5, TMEM14B, TMEM8B, TMOD3, TNF, TNIK, TNKS, TOM1L1, TOM1L2, TOP2A, TOP2B, TOPBP1, TP53, TP73, TPD52L1, TPR, TPRA1, TPX2, TRIAP1, TRIM35, TRIM36, TRIM39, TRIM71, TRIP13, TTC19, TTC28, TTK, TTL, TTLL12, TTN, TTYH1, TUBA1A, TUBA1B, TUBA1C, TUBA3E, TUBA4A, TUBA4B, TUBA8, TUBAL3, TUBB, TUBB1, TUBB2A, TUBB2B, TUBB3, TUBB4A, TUBB4B, TUBB6, TUBB8, TUBB8B, TUBD1, TUBE1, TUBG1, TUBG2, TUBGCP2, TUBGCP3, TUBGCP4, TUBGCP5, TUBGCP6, TYMS, UBA3, UBD, UBE2C, UBE2D1, UBE2E1, UBE2E2, UBE2S, UBXN2B, UNC119, USH1C, USP16, USP17L2, USP2, USP22, USP26, USP29, USP3, USP37, USP44, USP47, USP8, VCP, VCPIP1, VPS4A, VPS4B, VRK1, WAPL, WDHD1, WDR62, WEE1, WEE2, WNT10B, WNT9A, WRAP73, XPC, XRCC2, XRCC3, YEATS4, YTHDC2, YWHAE, YWHAG, ZC3H12D, ZFP36L1, ZFP36L2, ZFYVE19, ZFYVE26, ZMPSTE24, ZNF207, ZNF268, ZNF324, ZNF365, ZNF385A, ZNF655, ZNF830, ZNRD2, ZPR1, ZW10, ZWILCH, ZWINT
Column: 41467_2025_57671_MOESM4_ESM.xlsx-Mitotic_cell_cycle-Unnamed_3

Genes (119): ANAPC7, ARHGEF2, ASPM, AURKA, AURKB, BIRC5, CCT2, CCT3, CCT4, CCT6A, CCT7, CCT8, CDC16, CDC27, CDCA8, CDK1, CENPE, CENPF, CHAMP1, CKAP2, CKAP5, CLASP1, CLIP1, CLTA, CLTC, CORO1C, CSNK1A1, DCTN3, DCTN4, DLGAP5, DNAH5, DNM1, DPYSL2, DYNC1LI2, DYNLL1, EML2, EML4, FES, GPSM2, HAUS3, HAUS6, HSP90AA1, HSP90AB1, HSPB1, INCENP, KATNA1, KATNB1, KIF11, KIF14, KIF15, KIF18A, KIF1B, KIF20A, KIF20B, KIF21B, KIF22, KIF23, KIF2A, KIF4A, KIF5A, KIF5B, KIFC1, KIFC3, KTN1, MACF1, MAD2L1, MAD2L2, MAP4, MAP7, MAP7D1, MAP7D3, MAPK6, MAPRE3, MARK4, MARVELD1, MKNK1, MTOR, MTUS1, MZT1, NAA16, NCAPD2, NCOA4, NUMA1, NUSAP1, ORC3, PLK1, PPP1CA, PPP1CB, PPP1CC, PPP2R1A, PPP2R1B, PPP2R5D, PRC1, RACGAP1, RANBP2, RANGAP1, SACK1D, SEPTIN2, SEPTIN9, SMC3, SPAG5, SUN1, TADA3, TCP1, TEKT1, TMEM201, TPR, TUBA1A, TUBA1B, TUBA1C, TUBA4A, TUBA8, TUBB, TUBB3, TUBB4B, TUBB6, XPO1, ZBTB4, ZNF207
Column: 41467_2025_57671_MOESM4_ESM.xlsx-MiCroKITS_Spindle_Proteins-Unnamed_3

Genes (639): ACTR1A, ACTR1B, ACTR2, AHI1, AJUBA, AKAP11, AKAP9, AKT1, ALMS1, ALS2, ANAPC1, ANAPC10, ANKRD26, ANXA11, APC, APP, ARHGEF10, ARHGEF12, ARHGEF2, ARL2, ARL3, ARPC1B, ARRB2, ASPM, ATM, AURKA, AURKB, AURKC, AXIN2, AZIN1, BARD1, BBC3, BBS1, BBS4, BBS5, BBS7, BGN, BIRC5, BLOC1S2, BRAF, BRCA1, BRCA2, BRINP3, BRSK1, BTBD8, CAB39L, CAMK2B, CAMK2G, CAPG, CASP2, CASP3, CBX5, CBY1, CCDC110, CCDC124, CCDC34, CCDC77, CCDC85B, CCDC88A, CCHCR1, CCNA1, CCNA2, CCNB1, CCNB2, CCNE2, CCNF, CCNG2, CCP110, CCSAP, CDC14A, CDC14B, CDC16, CDC20, CDC25A, CDC25B, CDC25C, CDC27, CDC34, CDC42, CDCA4, CDH13, CDK1, CDK11B, CDK2, CDK5RAP2, CDK5RAP3, CDKN1A, CDKN3, CDR2L, CENPF, CEP104, CEP112, CEP120, CEP131, CEP135, CEP152, CEP162, CEP164, CEP170, CEP19, CEP192, CEP20, CEP250, CEP290, CEP295, CEP350, CEP41, CEP43, CEP44, CEP55, CEP57, CEP63, CEP68, CEP70, CEP72, CEP76, CEP83, CEP85L, CEP89, CEP95, CETN1, CETN2, CETN3, CHEK1, CHEK2, CHMP3, CHUK, CIB1, CKAP2, CKAP5, CLIC4, CLIP1, CNTLN, CNTRL, CNTROB, COMT, COPS2, COPS3, COPS4, COPS5, COPS6, COPS7A, COPS7B, COPS8, CPAP, CPEB1, CRABP1, CRB3, CRMP1, CRNKL1, CROCC, CRYAB, CSNK1A1, CSNK1D, CSNK1E, CSNK2A1, CSNK2A2, CSPP1, CTBP1, CTCF, CTCFL, CTNNB1, CTNND1, CTTN, CUL1, DAPK3, DARS2, DCAF12, DCTN1, DCTN2, DCTN3, DCTN5, DCX, DDX11, DHX9, DIAPH3, DISC1, DIXDC1, DLGAP5, DNAAF4, DNAJB1, DNM2, DONSON, DTL, DUSP23, DYNC1H1, DYNC1I1, DYNC1I2, DYNC1LI1, DYNC1LI2, DYNLL1, DYNLL2, DYNLRB1, DYNLRB2, DYNLT3, ECPAS, EFHC1, EIF3A, EIF4A2, EIF4EBP1, ENO2, EPB41, EPM2A, ESPL1, EVI5, EWSR1, FAM110A, FAM110B, FAM110C, FAM161A, FANCA, FANCE, FBXW7, FEZ1, FGFR1, FIGN, FIGNL1, FNIP1, FSD1, FTCD, FYN, FZR1, GDI2, GEN1, GIMAP5, GIT1, GMNN, GNAI1, GNAI2, GNAI3, GNAT1, GOLGA2, GOLGA4, GPS1, GPSM2, GRB2, GRK5, GSK3A, GSK3B, H2AX, H3-3A, HAP1, HAUS2, HAUS8, HBEGF, HDAC1, HDAC8, HERC2, HMMR, HOOK2, HOOK3, HSF1, HSP90AA1, HSPA2, HSPA8, HSPA9, HTT, HUNK, ID1, IFFO2, IFT20, IFT80, IFT81, IFT88, IGFBP4, IK, IKBKB, IKBKG, ILK, IPPK, IQCB1, IST1, JTB, KATNA1, KATNB1, KDM1A, KIAA0586, KIAA0753, KIF11, KIF14, KIF15, KIF18A, KIF18B, KIF23, KIF2A, KIF2B, KIF3A, KIF3B, KIFC1, KIZ, KPNB1, KRIT1, LAMTOR5, LATS1, LATS2, LCA5, LCK, LDLRAP1, LIG3, LIMK1, LIMK2, LMNA, LMO4, LRRCC1, LUZP1, LZTS2, MACROH2A1, MAD1L1, MAD2L1, MAEA, MAP1A, MAP1B, MAP1S, MAP2, MAP2K1, MAP2K2, MAP3K11, MAP4, MAP6, MAP9, MAPK1, MAPK10, MAPK14, MAPK3, MAPK7, MAPK8, MAPKAPK5, MAPRE1, MAPT, MARCKS, MARK4, MBD3, MCM2, MCM3, MCM4, MCM5, MCM6, MCM7, MCPH1, MCRS1, MDM2, MELK, MIB1, MKKS, MKNK1, MMP14, MOB1A, MOB1B, MOB4, MOS, MPLKIP, MTO1, MTUS1, MYO10, MZT1, MZT2A, NAXE, NBN, NDC80, NDE1, NDEL1, NDRG1, NEDD1, NEDD9, NEIL1, NEK2, NEK6, NEK7, NEK8, NEK9, NEURL1, NEURL4, NHLRC1, NINL, NPM1, NTRK1, NUF2, NUMA1, NUP160, NUP85, ODF2, ODF2L, OFD1, OGG1, OLA1, ORC1, ORC2, ORC3, ORC4, ORC5, PACSIN1, PACSIN2, PACSIN3, PAF1, PAFAH1B1, PAK1, PAK2, PARD6A, PARD6G, PARG, PARP1, PARP3, PCID2, PCLAF, PCM1, PCNT, PDCD2, PDCD6IP, PDE4DIP, PDE7A, PEBP1, PGD, PIBF1, PIK3CA, PIK3R1, PIK3R2, PIK3R3, PIM1, PIN1, PKD2L1, PKD2L2, PKHD1, PKP4, PLAAT4, PLCG1, PLD2, PLEKHG6, PLK1, PLK2, PLK3, PLK4, PML, PNP, POC1A, POC1B, POC5, PPARA, PPP1CA, PPP1CC, PPP1R11, PPP1R2, PPP2R1A, PPP2R5A, PPP2R5C, PPP4C, PPP4R2, PRC1, PRKAA1, PRKAR2A, PRKAR2B, PRKCB, PRKCD, PRKCE, PRKCI, PRKCQ, PRKCZ, PRKD1, PRKD2, PRKD3, PRKDC, PRKN, PROCR, PSEN1, PSEN2, PSKH1, PSMC5, PSMD1, PSMD2, PSMD3, PSMD4, PSME1, PSME2, PTEN, PTK2, PTK2B, PTPDC1, PTPN13, PTTG1, PXN, RAB11FIP3, RAB11FIP4, RAB6C, RAB8A, RABGAP1, RACK1, RAN, RANBP1, RANBP9, RAP1GAP2, RASSF1, RASSF5, RB1, REC8, RGCC, RGS14, RHOA, RHOC, RIC8A, RILPL1, RINT1, RITA1, RNF19A, ROCK1, ROCK2, RPGR, RPGRIP1, RPL41, RPS6KB2, RUNX3, RUVBL1, RUVBL2, S100B, S1PR5, SAC3D1, SAR1A, SASS6, SAV1, SCYL1, SDCCAG8, SEPTIN12, SEPTIN7, SEPTIN9, SERPINI2, SFI1, SGO1, SIK2, SIRT2, SKP1, SLC16A1, SLF1, SMAD1, SMC1A, SMC3, SMURF2, SNAPC2, SNCG, SOCS1, SP1, SPAG5, SPART, SPAST, SPATC1, SPC25, SPDL1, SPHK1, SPHK2, SPICE1, SPINK7, SSNA1, SSX2IP, STAT3, STAT5A, STIL, STK3, STK38, STK38L, STX1B, STX8, SUMO1, SYK, TACC1, TACC2, TACC3, TBC1D31, TBCC, TBCCD1, TBCD, TCP1, TEKT1, TEKT2, TERF1, TFAM, THPO, TIAM1, TMUB1, TNKS, TOP2A, TOP2B, TOPBP1, TOPORS, TP53, TPP2, TRIM22, TRIOBP, TRIP10, TRIP11, TRMU, TROAP, TSC1, TSC2, TSG101, TSKS, TSN, TSSK2, TTC8, TTK, TUBA4A, TUBB3, TUBD1, TUBE1, TUBG1, TUBG2, TUBGCP2, TUBGCP3, TUBGCP4, TUBGCP5, TUBGCP6, UBA52, UBE2C, UBE3A, UBXN6, USP2, USP21, USP32, USP33, USP8, UTP6, UXT, VAC14, VCL, VDAC3, VIM, WASF1, WDR62, WRN, XPO1, XRCC1, XRCC5, XRCC6, YPEL1, YPEL2, YPEL3, YPEL4, YPEL5, YWHAE, YWHAG, ZBTB4, ZFYVE26, ZNF365
Column: 41467_2025_57671_MOESM4_ESM.xlsx-MiCroKITS_Centrosome_Proteins-Unnamed_3

Genes (273): ACTL6A, AGO3, AHCTF1, AJUBA, ANAPC1, ANAPC10, ANAPC16, APC, ARID2, ASPM, ATRX, AURKA, AURKB, AURKC, BIRC3, BIRC5, BOD1, BRAF, BRINP3, BUB1, BUB1B, BUB3, C18orf21, CBX1, CBX3, CBX5, CCNB1, CDC14A, CDC16, CDC20, CDC23, CDC27, CDC42, CDCA8, CDT1, CDYL, CENPA, CENPB, CENPC, CENPE, CENPF, CENPH, CENPI, CENPK, CENPL, CENPM, CENPN, CENPO, CENPP, CENPQ, CENPS, CENPT, CENPU, CENPV, CENPW, CFDP1, CHAMP1, CHM, CKAP5, CLASP1, CLASP2, CLIP1, CMAS, COIL, COL19A1, CSNK1E, CUL1, DAPK3, DAXX, DCTN1, DCTN2, DCTN3, DIAPH2, DICER1, DKC1, DLGAP5, DNMT1, DNMT3B, DSN1, DYNC1H1, DYNC1I1, DYNC1I2, DYNC1LI2, DYNLL1, DYNLL2, DYNLRB1, DYNLRB2, DYNLT3, EP300, ERCC6L, ESCO1, FANCE, FBL, FBXO28, FES, FHIP1B, GPATCH11, GSK3B, H2AZ1, H3-3A, H3-4, HDAC1, HDAC2, HIRA, HNRNPU, HOXA9, HSP90AA1, HSPBAP1, IKZF1, INCENP, ITGB3BP, KANSL1, KAT2B, KAT8, KIF11, KIF18A, KIF18B, KIF22, KIF2A, KIF2B, KIF2C, KIF4A, KIFC1, KNL1, KNSTRN, KNTC1, LDLRAP1, LRWD1, MAD1L1, MAD2L1, MAD2L1BP, MAPK3, MAPKAPK5, MAPRE1, MAPRE3, MBD1, MBD2, MEAF6, MECP2, MIS12, MIS18A, MIS18BP1, MOB4, MTUS1, MVP, NABP1, NASP, NCAPD2, NCAPG2, NDC80, NDEL1, NEK2, NGDN, NSFL1C, NSL1, NUDC, NUF2, NUP107, NUP133, NUP160, NUP37, NUP43, NUP85, NUP98, OIP5, ORC2, ORC6, PAFAH1B1, PARP1, PARP2, PBRM1, PDE4DIP, PEBP1, PHF2, PHF6, PIGB, PLCD4, PLK1, PLK2, PLK4, PMF1, PPP1CA, PPP1CB, PPP1CC, PPP1R7, PPP2CA, PPP2CB, PPP2R1A, PPP2R5A, PPP2R5C, PPP6C, PPP6R3, PRKCD, PRKCQ, PRKCZ, PRKDC, PRPF4, PSEN1, PSEN2, PTEN, RACK1, RAD21, RAD51, RAE1, RAN, RANBP2, RANGAP1, RASSF2, RASSF8, RBBP4, RCC1, RCC2, REC8, SEC13, SEH1L, SET, SGO1, SGO2, SIN3A, SIRT1, SKA1, SKA2, SKA3, SKP1, SMARCA4, SMARCB1, SMARCC1, SMARCC2, SMARCD1, SMARCE1, SMC1A, SMC2, SMC3, SMC4, SMC5, SMC6, SMURF2, SPAG5, SPC24, SPC25, SPDL1, SPINK7, STAG1, STAG2, STAG3, SUGT1, SUMO1, SUMO2, SUMO3, SUPT4H1, SUV39H1, SUV39H2, SYCP1, SYCP2, SYCP3, TASL, THPO, TIGD6, TIMM22, TOP2A, TOP2B, TP53BP1, TTK, TUBG1, USF2, WDHD1, WDR46, XPO1, ZNF276, ZNF397, ZW10, ZWILCH, ZWINT
Column: 41467_2025_57671_MOESM4_ESM.xlsx-MiCroKITS_Kinetochore_Proteins-Unnamed_3

Genes (304): ACTB, ACTG1, ACTN1, ACTR2, ACTR3, ACTR3B, AKAP12, AKAP9, AKT3, ANAPC10, ANLN, ANXA11, ANXA2, AP2A2, ARF6, ARHGAP5, ARHGEF2, ARL3, ASPM, AURKA, AURKB, AURKC, BARD1, BBC3, BIRC2, BIRC3, BIRC5, BLM, BRCA1, BRCA2, BRSK1, CAB39L, CAMK2B, CAMK2G, CAPG, CAPZA2, CCDC124, CCNB2, CD2AP, CDC14A, CDC42, CDCA4, CDCA8, CDK5RAP2, CENPA, CENPE, CENPF, CEP55, CFL1, CGGBP1, CHEK2, CHMP1B, CHMP3, CIT, CLDN1, CLIC4, CLIP1, CPAP, CPNE1, CRK, CRMP1, CRYAB, CSNK1E, CSNK1G3, CSPP1, CTCF, CTNNB1, CUL3, CWH43, CYLD, DAG1, DAPK3, DCTN1, DCTN2, DCTN3, DES, DIAPH3, DLG1, DNM1, DNM2, DSTN, DTL, DYNC1H1, DYNC1I1, DYNC1I2, DYNC1LI2, DYNLL1, DYNLL2, DYNLRB1, DYNLRB2, ECT2, EFHC1, EMD, EPB41, EPS15, ESPL1, EVI5, EXOC7, FMNL3, FOXI1, FZR1, GAS7, GDI1, GDI2, GNAI1, GNAI2, GNAI3, GNAT1, GOLGA2, GPSM2, H3-3A, HAS2, HIP1, HSP90B1, HSPA5, HSPBAP1, INCENP, IPCEF1, IQGAP1, IQGAP3, IST1, ITGB1, JTB, KEAP1, KIF11, KIF13B, KIF14, KIF20A, KIF20B, KIF23, KIF2B, KIF2C, KIF3B, KIF4A, KIF5B, KRIT1, KY, LATS1, LDLRAP1, LHX8, LIMA1, LIMK1, LIMK2, LMNA, LMNB1, LMNB2, LPXN, LZTS2, MAD1L1, MAEA, MAP2K1, MAP2K2, MAP4, MAP6, MAPK1, MAPK3, MAPK7, MAPRE1, MARVELD1, MINDY4, MKNK1, MOB1B, MOS, MPLKIP, MTOR, MUTYH, MYH10, MYH2, MYL1, MYL9, MYO5B, MYO6, NAP1L4, NCOA5, NDE1, NDUFAB1, NEK2, NEK7, NET1, NF2, NUDC, NUMA1, NUP62, OCLN, OGT, ORC6, PDCD6IP, PFN4, PHF2, PITPNB, PITPNM1, PKMYT1, PKN2, PKP4, PLCB1, PLCD1, PLCD3, PLEKHG6, PLK1, PLK2, PLK3, PLK4, PLS3, PPP1CA, PPP1CC, PPP1R2, PPP2CA, PPP2R1A, PPP2R2B, PPP2R5C, PRC1, PRKAA1, PRKD1, PRKD2, PRKD3, PRKDC, PRMT5, PSTPIP1, PTMA, PTPN13, RAB11A, RAB11FIP3, RAB11FIP4, RABEPK, RACGAP1, RACK1, RALA, RALBP1, RAP1B, RCC2, RHOA, RHOB, RHOC, RIC8A, RNF8, ROCK1, RPS6KA1, RPS6KA2, RPS6KA3, RUVBL2, SAV1, SCCPDH, SEL1L2, SENP1, SEPTIN1, SEPTIN12, SEPTIN2, SEPTIN7, SEPTIN9, SGIP1, SGK2, SGTA, SH3GL1, SH3GLB1, SH3PXD2B, SIRT2, SLC2A1, SMURF2, SNAPC2, SNCG, SPAST, SRC, SSH1, SSRP1, STAMBP, STK3, STK38L, STX16, STX2, STXBP2, SUMO1, SUMO3, SVIL, SYNE1, TACC1, TEKT2, TEX14, TGFB1I1, TJP1, TJP2, TLN1, TNPO1, TOM1L1, TPM1, TPM3, TPX2, TRMU, TSG101, TUBA4A, TUBB1, TUBG1, TXNDC9, UNC45A, USP32, USP8, UVRAG, VAMP8, VCP, VIM, VPS4A, WASF1, WEE1, ZFYVE26, ZMPSTE24
Column: 41467_2025_57671_MOESM4_ESM.xlsx-MiCroKITS_Midbody_Proteins-Unnamed_3

Paper: PMC11890761 (part 2 of 4)
